Paper: PMC12869982
Gene lists read by software from the paper's tables and supplementary files (Rummagene). Names were converted to human gene symbols, whatever the organism studied; row order is not kept.

Column: 12951_2025_Article_3985.nxml-Table_1-Target_protein
Genes (12): ALK, PTPN11, PAK4, BRD4, EP300, BMI1, FOXM1, EGFR, STAT3, DHODH, IDO1, NAMPT
